Paper: PMC10177989
Source: Rummagene, which extracts columns of genes from supplementary tables. Genes are given as human symbols even where the study used another organism, and not in the table's order.

Column: ijms-24-07955.nxml--TF
Caption: protein previously described here (ARID1B, Table 1) and the ones newly linked to AD (**Table 3**)  Overview of epigenetic regulators involved in the expression regulation of AD-related genes via EpiFactorsARID1BCHD4CLOCKCTBP1DPF2EHMT2KAT8MGANCOA2RCOR1SAP30SMARCE1
Genes (13): IRF1 NFIB CLOCK BCL11A TCF12 CUX1 NFIC SREBF1 FOXK2 MGA DPF2 FOSL2 MEF2A

Column: ijms-24-07955.nxml--ENCODE-Derived_Protein
Genes (12): CTBP1 CLOCK KAT8 NCOA2 ARID1B SAP30 EHMT2 RCOR1 DPF2 SMARCE1 MGA CHD4
